Paper: PMC6627151
Source: Rummagene, which extracts columns of genes from supplementary tables. Genes are given as human symbols even where the study used another organism, and not in the table's order.

Column: cells-08-00639.nxml--Protein
Caption: these proteins, likely reflecting changes in microglial motility. In AD these changes are exacerbated (**Table 1**)  Summary of the most relevant proteins involved in microglial motility: Physiological function and changes in ageing and Alzheimer’s disease highlighting the gaps in our current knowledgeCytoskeletal ProteinsActinArp2/3 complexCORO1ACAPN1TLN1Iba1NM IICFL1SSH1Chemotactic ReceptorsCX3CR1P1 familyP2X4P2X7P2Y1P2Y2P2Y4P2Y6P2Y12
Genes (13): CAPN1, CFL1, CORO1A, CX3CR1, P2RX4, P2RX7, P2RY1, P2RY12, P2RY2, P2RY4, P2RY6, SSH1, TLN1
